Paper: PMC10358203 (part 2 of 2)
Gene lists read by software from the paper's tables and supplementary files (Rummagene). Names were converted to human gene symbols, whatever the organism studied; row order is not kept.

Column: CAM4-12-14851-s002.xlsx-Up_GO2Protein-Gene_name
Caption: performed functional enrichment analyses of the DEPs using the GO and KEGG databases (Tables **S5**)  Table S5  Click here for additional data file
Genes (617): PPIP5K1 SERPINB9 MCM2 NELFCD TXNIP CDK9 ITGAX MCM3 SEPTIN11 NOP56 SRSF3 PBRM1 GSDME ALDH3B1 CHD2 PPM1G BACC1 H2AC25 H2AX PPP6R3 LTF ANXA3 PLOD3 RIN2 AZU1 LBR TNFRSF12A NUTF2 RUVBL1 STMN2 CASC3 TMPO KRT18 MYBBP1A ZBTB20 MAPKAPK3 AKAP13 MAML1 DDHD2 NAA25 HMGN1 SELENOH ATXN2L ESYT1 SCRN1 ANXA4 MYOF AHNAK2 ELMOD2 HTATIP2 JPT1 CAMP CRYAB YY1 HLA-B RSL1D1 SNU13 NRM BLVRA GUCY1B1 RAB3IP HLA-DMB ZNF185 TWF2 PURB SUMO1 YWHAE DSC2 U2AF2 RPS9 GTF3C2 TRAF2 RBPMS EIF4A1 ACSS2 NAA15 S100P EXOC1 XRCC5 CCDC86 PTCD1 RAB31 CAMK1D LSM6 RBM3 RPL26 ZHX2 METTL16 PDGFA RPS15 IL4I1 TAX1BP3 CAPN1 RALY NASP IGF2BP2 EGFR CEP170 CAPG ALDOA TMED3 ENDOD1 LRRK2 RPL31 PA2G4 PDXDC1 AKAP5 NSMCE3 HNRNPL RPL28 YWHAH MPO H1-10 OSBPL10 BMS1 DNM1 PLCD3 FLOT1 YWHAZ P4HB HNRNPA1 SMARCD1 HP1BP3 MBD1 RBM19 S100A11 KCTD12 LYN ANXA11 TSSK4 PFN1 SMARCA5 CDS2 ITGAM RNF20 PCNA MAP3K5 ALOX5 LMNA HOOK1 ERAP1 HNRNPR RPS5 MYO1D TFRC PAPOLA TMSB4X TXNDC12 EFTUD2 PPIC MTPN DDX50 PITPNM1 IKBIP DVL2 ZMAT2 POLR2E LSM4 BZW2 HDAC2 HEATR6 TBC1D5 TRIOBP AHNAK CSK ANP32A C11orf68 CASP1 RB1 MAP2K6 YWHAG UBE2I GRN PFKP SON ANTXR1 DDX21 SEC24D RPLP0 DCTPP1 KHDRBS3 RAVER1 SRSF2 H2AZ2 NLGN2 MAX PPP1R9A GUCY1A1 XRCC6 PRMT1 ERO1A TKT RPL6 CNOT9 TSR1 FKBP9 RPGRIP1 NUCKS1 LPCAT1 ALG9 RPL29 DNAJC8 RCC1 H1-2 PPT1 EPB41L2 SAE1 H2AC7 PTPN1 POLR3B LCP2 GPNMB EXOC4 HNRNPU SASH3 MVP PSMB10 ESYT2 S100A6 ARPC1B PLOD2 LAIR1 ARIH1 PLEKHH2 CCDC9B HLA-DQB1 FLII TBXAS1 PTPN6 PHF12 TOR4A RPL23A TUBB NCBP3 RPL4 TARDBP RNF213 CNOT7 TLK2 CBX1 BRD4 NIBAN1 FHL1 DDX5 LRRFIP1 TES ANXA1 RPL27 NNMT UBAP2L SRRM1 NOP9 SPATS2L PSMB9 JAK1 TRIM66 MARCKS TUBB4A PLXNA1 RPL32 EXOSC1 NUCLEOLIN DHX15 XRCC1 VAV1 YWHAQ SRI AHR SSRP1 NAMPT GRB7 MACROH2A2 MDK GCA PTPN18 ETV6 CTSZ CTNNBL1 DNAJC1 TRAM1 TAPBP ASCC3 STAT6 RFX5 SMAD5 IL18 PKM GTF3C3 ADAM9 CD63 GTF2E1 NCKAP1L MYDGF ACTB H1-5 PHIP VKORC1 PTGFRN IRF5 APBB1IP WDR19 PRPF38B H3C15 EWSR1 TMEM176B NCEH1 SRSF9 NPEPPS ERGIC3 TOP1 SLC27A3 ARHGDIA RBM15B PDIA4 BPI PARP9 GALNT4 DCAF1 ANXA5 TCOF1 SERPINB1 ITGB2 OGT DDX17 LEO1 NOLC1 ITPR3 PARP4 MID1 APMAP FGF2 S100A10 PIGR SLC75A1 RPS24 MSI2 RMI2 ASCC1 XPC PYGB STT3B BORCS5 PCBP2 BOD1L1 RIMOC1 RECQL SPAG7 LUC7L2 SYNE2 ARHGDIB POGLUT2 DHX38 ELOVL1 SOAT1 SF3B6 CERT1 S100A8 TCEA1 PRTN3 DHX58 HMGB1 GAA HM13 RAB3D BRD3 LCP1 RPL35 PON2 DIS3 CDC23 TPK1 KRR1 HNRNPD ZNF207 NOP58 SFPQ FOXK1 SMARCA1 HNRNPF AKAP12 GBP2 ITGAL ATP8A1 MYO9B RBM15 PGM2L1 AMPD3 DPYD TMEM43 ITGB5 LRWD1 TAX1BP1 RBBP4 SET TYMP CBX6 CKAP4 NDRG3 PPIL2 ILF3 TRIM22 PTPRC S100A9 SSH3 MYO5B IFI30 EVPL AP5Z1 EPDR1 MICU2 PPP1R14B TGM2 RBM8A SOSTDC1 AKR1C1 LRRC59 THOC3 KDM3B CHMP4B ACLY PLIN3 SYNCRIP PLEKHG4B MBOAT7 ENO2 PYGL NUB1 CBX5 RPL36A MNDA LRRN4 SPTLC1 RPLP2 CTSD POLR1G STAT1 HVCN1 MCM6 ZFP91 BICC1 CMAS IRX5 RHEB SART3 LRRFIP2 CCNK CTSG FBXO22 SRPRA RBM28 WDR33 DDX47 PCYT1A NHP2 CALU AGPS LOC102724594 PPFIBP1 AKR1D1 TRRAP RAB6B YBX3 ARHGAP1 PTBP3 GTF2I BCL2 CIAPIN1 SFN GAR1 CYRIB SNRPD3 NCF4 SVIL ARHGEF5 CYBB FERMT3 SEPTIN9 FCER1G HMGA2 MACROH2A1 TAP2 EVL HK3 GLRX3 AMACR EIF4ENIF1 MTA1 GIMAP2 CETN2 RPRD1B ACTG1 NUFIP2 OAS3 TMED5 HMGB2 LIPA MMP9 ARL2BP LIG3 HNRNPAB LMTK2 NCDN PM20D2 PCNP UBA3 SEPTIN7 PPIH JUNB NPTN RPL11 KIF2A DOCK11 SF3B4 BAZ1B SF3B5 ARFIP2 ANP32B COLGALT1 DDR1 RPLP1 GRWD1 STK3 FAM50A GALNT11 S100A12 PPP1R8 LMNB1 SIPA1 EEF2 SUPT16H BAZ2A LUC7L3 MET PTMS FCGR3A PRPF6 CD180 STK4 NOM1 SAMHD1 BLM NTHL1 ITGB8 BUD31 CCZ1 NAA10 THUMPD1 QRICH1 H4C1 FAU LEMD2 SRSF1 DEK CORO1A MCU FCGRT ANXA2 NFIA TMEM102 MORF4L2 APEX1 PKD2 TAP1 CAD ITGB4 MYEF2 TPBG HNRNPC TSC22D1 DCP1A CDC42BPG FUT8 SP100 DCK COBL ZNF385B DDB2 ITGA3 ELANE LEPROT H1-3 SIRPA RAB11FIP2 ZNF768 CDH6 TOP2B FUBP1 SCIN XPO5 FLOT2 DKC1 PPRC1 STAU1 TRIM25 RBM39 RBMX HMGB3 HDGF SF3B3 LSM5 DUSP3 NUDC HMGA1 PPID YTHDF3 HNRNPM ATG7 WDR18 EDC4 RPA1 PML H1-0 PYCARD HLA-DRA ABR MPG KPNB1

Column: CAM4-12-14851-s002.xlsx-Down_GO2Protein-Gene_name
Caption: performed functional enrichment analyses of the DEPs using the GO and KEGG databases (Tables **S5**)  Table S5  Click here for additional data file
Genes (840): TIMM13 SLC22A8 ACSM2B GGT5 CES2 C11orf52 AMN NDUFV1 MCUR1 FAM162A NAT8 ACP6 NCALD COL4A1 RNASE2 ATP5F1A ATP1B1 LAD1 ATP6V1B2 ISCA2 APOA2 PODXL DES REXO2 LUM ANKS4B SLC5A1 DDX3Y RRAS2 TTC38 GOT2 ROR1 NDUFB2 PEBP1 TPD52 MT1G PHGDH CLYBL RABGEF1 NDUFB5 ATP5PD CYBRD1 RPE HNMT CAVIN3 THSD7A RBP4 SLC5A12 SFXN2 PLEKHA1 NDUFA13 ANK2 ATP6V0D1 NDUFA10 RGN ALDH9A1 COX5B CRYL1 SUCLA2 PEBP4 GLRX CYP4F2 RASIP1 SLC22A6 COL14A1 APOD ACAD8 PPA2 FTCD UGT1A6 AUH MOCS1 SDR39U1 SLC13A3 AKR7A3 CHCHD6 DHTKD1 CADM1 NDUFB11 FDX1 PDHA1 HSPG2 PDLIM2 SERPINC1 DMTN CALD1 SCO1 SLCO4C1 ADSS1 SORD MPST SLC25A10 SLC1A5 ATP6V1C1 PDZK1 ACAT1 MT-ND3 NDUFS3 SDHC AHCY CFD ALDOB ALDH1L1 KHK BCKDHA SERPINF2 MT1X LDHB OAT CPQ HSD11B2 PCYT2 ISOC1 TMLHE NDUFS6 CYB5R1 PSAT1 SLC22A12 GSTA2 MFAP4 MAPT PDHX CISD3 WDR73 PTGR1 ACY1 CLEC3B CYP17A1 AOC1 ACSM2A COX4I1 NDUFAB1 PALM CDHR2 ATP5PF PKLR ATP6V1B1 NUDT6 SERPINF1 FLNA MTRES1 GRPEL1 NDUFA2 GPX3 PTER PDK3 MT1F MAOB GK SLC47A2 GLTP CLTRN GCDH MMAB EPHX2 BSND SUCLG2 PAH NAPRT PRPSAP1 SMIM24 ATP6V1G2 GNPDA1 SGCE AGXT CDH13 DMAC2L EPCAM NQO1 HADH MYH11 KCNJ15 SAA4 PDK2 LYPLAL1 COL6A1 ITIH4 NDUFA7 WFDC2 ANPEP APOE LETM1 AK3 SLC5A8 SYNM MFAP5 CSRP1 ACMSD LTBP2 ACSS3 L2HGDH AEBP1 MAOA FN1 GRHPR HSPA12A ATP5F1B FABP3 CHCHD3 PRODH2 EHD4 IRAG1 HPD AIFM1 SLC44A2 SLC25A5 ALDH5A1 TUFM ACTN4 LYZ ACE CLPTM1 SDHAF1 ENTPD5 HIBCH CMBL EHD1 GIPC2 CPB2 ATP6V0A4 TXNRD2 HSPB6 NDUFS1 SYNPO ALDH8A1 RBP5 ACADSB ECI2 SULT1C2 PRXL2A MRPS2 CDH16 ATP1A1 GM2A UGT1A9 C6 MAIP1 TNS1 ACAD9 SAT2 CCL14 OPA3 DBT MICOS10 HINT2 FHIT SELENBP1 UQCRB UQCR10 ASPDH MECOM SLC25A42 NIPSNAP1 RENBP FABP1 HSD17B14 PCYOX1 CMTM4 SELENOO PGM5 GCSH TMEM126A ADHFE1 RASA4 ATP5PO QDPR MYL9 USPL1 ENPEP IVD NDUFB4 GFM1 ATP6V1D ACOT4 HDHD3 TET1 PRKG1 D2HGDH ATP6V1C2 GNG12 AZGP1 ALDH7A1 ABCC6 GSTM3 ACOT7 CTBS MACROD1 PDZK1IP1 LTBP4 PLCG2 TXN2 HPGD CHP1 COX5A KYAT3 AMT UQCRC2 VDAC2 DARS2 ATP6V1A PALM3 SLC39A5 PATJ ACAD10 NDUFS7 SLC5A11 TNXB PTGR3 KYNU PEPD SLCO2A1 C8G MGST1 AASS NDUFV2 SYNPO2 NES NDUFB10 MIOX ITGA1 NDUFB1 ADH1B ALDH4A1 PCK2 OGDHL SLC2A9 UQCRFS1 APOA1 ASS1 FOLR1 CDH1 TFAM NHERF1 ORMDL1 UQCRC1 MYLK MT-ND6 HSD17B8 SLC13A2 SLC25A1 MCCC1 SLC12A3 PFKL ASPA LAMB2 DPYS TIMM21 KGD4 ETFDH MRPL17 CADM4 ATP6V1H NDUFB3 GALK2 PGPEP1 EPB41L3 TIMM8B NIT1 C8A PPP1R14A AOC3 AFG3L2 MARS2 UGT2B17 SLC3A1 COX7A2 SLC5A9 F9 GLUD1 AGPAT3 SLC3A2 EMILIN1 PRELP HPX GSTA1 SLC25A13 REEP6 SUCLG1 PRDX3 SARDH PROM2 ADCY5 CHDH MT-ND1 DMGDH UQCR11 COA4 TSPAN9 IDH1 VTN UQCRQ PLG COQ7 FAHD1 COX7A2L ABCC2 GLYAT AK2 SLC23A1 DDC C5 SERPIND1 SLC2A5 SLC34A3 MFGE8 CPT2 FBLN5 NDUFA8 CD34 PXMP2 TUBA4A PIP5K1A MTSS1 ALAD MCEE TIMM8A EPHX1 NDUFA9 APOA4 CFHR1 NDUFA6 BHMT2 TUB ACY3 OLFML1 SOD1 PLVAP CALB1 COL6A2 UGT2A3 ACE2 NDUFS4 COX6B1 NPHS2 DUSP9 CASQ2 RHOF NDUFA12 HSPE1 ENPP6 QPRT PDZD2 EHD3 SLC37A4 SLC12A1 HSPD1 ATP5MF CHCHD4 F11 BGN VAT1L NDUFA5 PPIF BBOX1 RNASE1 NDUFS5 MGP RMND1 OGDH DDAH1 ADD3 GLDC TGFBR3 NDUFS2 PSMB5 ACSS1 GGH MYO7A MMAA SLC43A2 MT-ND5 SCO2 C2CD2L TBC1D10A HAO2 DYSF ACSF2 NQO2 CRYM ACAA1 ATP5ME ACAT2 AOX1 COL4A2 CYP4A11 ATP5MK KMO MMUT ATP6V1F ATP5F1C SLC16A7 FECH NRGN NDUFB8 BPHL IDNK SLC22A2 GSTZ1 SLC5A10 UQCRH OXCT1 NAGLU DCN HOGA1 ACOT1 RRAS OLFML3 CCN2 FARS2 LRPPRC AGMAT NDUFAF8 UGT2B7 BHMT DPEP1 SDHB PIPOX SLC27A2 MT-CO2 SLC6A6 LAP3 CD5L COL18A1 PDLIM7 SHMT2 PBLD PYURF C9 FASTKD5 AIPL1 MIX23 SPRYD4 BANK1 RDX MGAM GDA GNA11 FBLN1 NDUFB9 AKR7A2 ALDH6A1 MCCC2 VWA1 CAMK2G IBA57 ECHS1 EARS2 ACOX2 FBP1 PECAM1 ATP5F1D SMTN SUOX XYLB ATP5MG CYSTM1 PLCL1 UPB1 COA6 MTX1 SBSPON IDH2 L3HYPDH ETFB CRAT HSD17B10 DLAT BST1 COL1A2 ECHDC1 AHSG NDUFB6 COL6A3 CPT1A ASL IQGAP2 CST3 ECH1 TOMM5 APOO CALML3 FXYD2 SLC2A2 TKFC OGN FHL3 ACTA2 PCK1 BCL3 SLC33A1 NHERF2 CNN1 VWA8 COL15A1 MT1H APOC1 ATP6V0A1 FMO5 CD46 HSPA9 CUBN ECHDC3 CA2 IYD PSMB7 SCNN1G BDH2 PET100 DDT TTR DAO CASR NDUFA11 SERPINA5 MT-ND2 COX20 VNN1 CASTOR1 CYC1 ALDH2 HMGCS2 AK4 PCOLCE NADK2 ATP5MJ SPTBN2 LRP2 CDH5 GSTA4 MME ACOT13 HADHA TIMM9 ADH6 XPNPEP2 SH3GL2 COX7A1 COXFA4 DGLUCY FUOM ANG MSRA GPD1 CCDC40 DPP4 ACOT11 UAP1L1 SLC36A2 BCAM ATP5IF1 ADARB1 SDHA FABP4 PC GATM ARSF COL2A1 MYH10 C7 ME3 PLAT SLC25A20 MT-ATP8 COX6C SLC6A19 ATP6V1E1 DHODH SUGCT GGACT ACSM3 CFH DECR1 GLYATL1 VWF IGSF8 IGF2 CDHR5 COX7C DHRS4 ACOX1 CAT ORMDL3 FAH A1CF LAMA5 GLS GLYCTK TMEM160 SDC1 APOH SLC22A5 LTBP1 PCCA TNS2 SLPI STX11 NDUFS8 ESRRA HSPA2 FGGY BKGD ACADL SLC51B DNAJC11 UGT1A7 CACNA2D1 ECHDC2 ACO2 CRYZ KAT7 ACSL1 TINAGL1 TST AKR1A1 EHHADH TMEM120A DPT IMMT CD55 ARPC1A GGT1 COTL1 LPA COL3A1 PDE1A COMTD1 SMPDL3A MTHFS DLST COQ6 FOXRED1 BCKDHB BDH1 ECI1 HABP4 CBR3 OXSM RIDA HDHD5 SLC25A4 ALPL SFRP1 MTCH2 ANXA6 PLS3 SIGIRR KNG1 ATP6V1G1 SLC47A1 APCS ABAT SFXN1 FUNDC2 AMBP NPC2 SLC17A3 ALDH1B1 APOC3 DAB2 ADH5 ACO1 ESPN PTGDS THY1 ATP5PB UMOD FMO4 MYO7B ARG2 ETFA L1CAM SFXN5 ACADM GALM MTARC2 PCCB DCXR TINAG ATP1A2 NDUFV3 SOD3 GCHFR RAP1GAP RARS2 SIRT3 SLC5A3 SLC4A4 SLC25A3 FN3K AGXT2 NAPSA GPT ADD1 APOB VIL1 HMGCL AFMID PPM1K SNCG CBR4 CAPS PHYH SLC5A2 ACAD11 PHYHD1 HSDL2 GPRC5C MRPL57 FAM151A BAIAP2 PDSS2 GLUD2 ACADS PDHB COQ8A ATP12A COL1A1 MTARC1 ACAA2 PDGFRB WNT16 HRG FMO1 SCPEP1 SHMT1 LDHD NID1 OXNAD1 EMCN ABHD10 FH HGD VARS2 LOC102724652 CYB5A MTTP NDUFB7 HAGH SUSD2 RNASE6

Column: CAM4-12-14851-s002.xlsx-all_GO2Protein-Gene_name
Caption: performed functional enrichment analyses of the DEPs using the GO and KEGG databases (Tables **S5**)  Table S5  Click here for additional data file
Genes (1350): PRELP ADH6 ATP6V1G2 FOLR1 XRCC5 ECI1 PLOD3 HMGCL RPL11 TUBA4A PECAM1 ATP5F1A CADM4 TCOF1 NCALD MFGE8 PCK2 CACNA2D1 SCNN1G MYBBP1A TFAM MYO7A XYLB VWA1 MFAP4 ACTG1 AKAP13 TNS2 ACAA2 SUCLG2 CAMK2G SLC3A2 SLC34A3 CRYZ FABP1 MPO STAT1 AOX1 PPP1R9A GRWD1 DPYS RPE PLCL1 ACSM3 MBOAT7 HMGA2 NDUFB6 BRD4 PKD2 PYCARD XPO5 FCGR3A IDNK CADM1 CCN2 DCXR NDUFS1 CD46 NDUFA10 SLC13A3 TIMM8A TGFBR3 SLC25A1 H2AX PCYT2 CFHR1 RB1 GK DDX3Y ATP12A ATP6V1B1 ABR NDUFB7 ETFB SYNPO GLYAT SLC2A5 REEP6 GIPC2 MCCC2 FASTKD5 RBPMS TBC1D5 GUCY1B1 BLM ALDH4A1 GDA DAB2 CPT1A SF3B4 PATJ SMIM24 AGPAT3 KAT7 APOH CRYM MYO7B ALAD ADARB1 TBXAS1 BCL3 SLC5A1 RABGEF1 ZMAT2 OXSM FUOM SCIN CASTOR1 CBX6 SGCE MPG NDUFB3 SFN ACAD9 ATP6V1G1 PTGDS NDUFV3 COL3A1 ACMSD COX5B LTBP4 ACP6 NLGN2 SF3B6 CDHR5 UPB1 TWF2 SLC22A6 HPGD ANXA6 HOGA1 FKBP9 DSC2 SLC3A1 APOA2 LAD1 CHDH SF3B3 PCOLCE GGT5 TXN2 PPP1R14A AP5Z1 TMPO NDUFB4 UBE2I MGAM COX7A1 SFRP1 LPCAT1 MT-ATP8 RAB3D AK2 LRP2 SLC39A5 KNG1 CMAS VNN1 RNASE6 SF3B5 ITGB4 NDUFB10 BPI GNG12 UQCRH NDUFB5 DCP1A DHX15 XPC IFI30 LRWD1 HNRNPU AKR1C1 HSDL2 MT-CO2 CASR COL1A1 CLTRN LTBP2 L3HYPDH ANKS4B ITGAM MSRA GRPEL1 CD55 COL2A1 MYDGF D2HGDH CBR4 OGDH RHEB SET CSRP1 S100A8 LYPLAL1 MID1 MMP9 ACAD11 KCNJ15 GGT1 ITGA3 SLC5A12 SIRT3 SDC1 RPS15 STAT6 ACSL1 DDB2 MAP2K6 NOP56 DOCK11 SEPTIN7 PLCG2 ALDH7A1 AZGP1 SDR39U1 ACOT13 PYGL SMPDL3A GOT2 SHMT1 TYMP TOP1 FUT8 LDHB FLOT1 PLCD3 ECI2 GPNMB PSMB9 NHERF1 APBB1IP AASS TRRAP CDHR2 HNRNPC BOD1L1 COL18A1 SERPINB1 TRAF2 HPX TINAGL1 SLC5A11 NAGLU H2AC25 NCDN LIPA LRRK2 GLYCTK TUBB4A CYBRD1 PYURF VAV1 COA4 FBXO22 ACAA1 MME TBC1D10A COL4A2 SFXN1 SERPINB9 UMOD H1-2 HK3 FAHD1 FGF2 HNRNPA1 ATG7 COQ7 CPQ PIPOX IGF2BP2 FCER1G HADHA CYB5R1 AGPS DNAAF5 WDR19 GSTA4 NPTN OXNAD1 HNRNPR H2AZ2 LSP1 CA2 ATP6V1H SIRPA CAPG IBA57 RBP4 CLIC6 TUBB6 APOA4 ITGB5 EFTUD2 ECHS1 MACROH2A2 RENBP NUDT6 ARPC1A CHCHD6 STAU1 PTPN1 ETFA KGD4 DARS2 EXOC4 NIT1 PALM AHNAK SMARCD1 PTPRC APOD DMGDH IRAG1 NDUFV2 ATP5F1B GALM WFDC2 GPRC5C NDUFAB1 BCKDHA ME3 EXOC1 RPL23A RAP1GAP PXMP2 GALNT11 CTSG C2CD2L BCAM SCO2 ACE2 H3C15 HSD17B8 P4HB SPRYD4 CDK9 ACOT11 AMT IRX5 FLOT2 CTSZ RPL29 GGH SOSTDC1 PML AFMID XRCC1 UQCR11 SFXN5 HINT2 CST3 HNRNPD AHR SAA4 CORO1A RAB31 PDLIM2 BST1 ESYT2 NDUFA11 UGT2A3 RPL31 COQ8A HM13 SUCLA2 ESRRA RPS5 BGN BCKDHB CALU YWHAZ RDX S100A12 UQCRFS1 ACTN4 SLC16A7 ACE SAMHD1 C7 ALDOA AEBP1 NDRG3 COL6A3 COX4I1 EARS2 DOP1B KHK LSM5 GLUD2 H1-1 SORD NDUFS8 ACSS1 FAM162A ANXA1 COX7C CDH13 PCNA CBR3 C9 MIX23 HGD EPB41L3 CYBB HPD LUM ABHD10 GCSH HSPE1 CD63 UAP1L1 QPRT TST SP100 S100A10 NDUFA12 PROM2 L1CAM CTSD ACAD8 RUVBL1 ELANE GLUD1 PHIP CBX5 SLC51B NDUFAF8 H1-0 SLC12A1 FTCD RPLP2 SLC33A1 ATP5MG AKR7A2 PBLD LTBP1 PET100 ECHDC2 MCM3 VWA8 NDUFS3 GRN SRSF9 HMGB3 POGLUT2 ACSS3 ANK2 MYL9 MAPKAPK3 PLOD2 VIL1 ZNF207 SLC6A6 KYAT3 MT-ND3 SLCO4C1 MMAB MT1G MORF4L2 MFAP5 RPGRIP1 MAML1 YWHAE DHRS4 HDGF DDR1 PDZK1 LPA H1-5 ISCA2 MYOF ECHDC3 CPB2 KCTD12 CCDC40 DHODH PSAT1 GAA YY1 CHCHD3 NOP58 NQO2 JUNB DDHD2 GLDC MAIP1 STT3B SRPRA PPIL2 PDGFRB SLC5A10 ALDH1L1 CD34 AOC1 OPA3 EPDR1 RPS9 NAA25 BKGD NADK2 MCM2 DCAF1 ATP6V1C2 MTARC1 CDS2 IDH2 ALG9 LOC102724652 HSD17B10 LAMB2 NDUFA2 FHIT CERT1 PPIC FBLN1 GSTA1 ERO1A H4C1 SLC22A2 SEC24D CALML3 MET TMSB4X SPTBN2 SLC12A3 DES VAT1L C8G SLPI LEO1 GLRX TUBB3 SLC2A2 PAH NAA10 HMGN1 TSR1 PKM TFRC SLC25A10 PEBP1 APEX1 CAPS DLST SLC22A5 CPT2 TMED3 SLC5A2 CISD3 KPNB1 GPT SLC5A8 SFPQ EHD3 PRKG1 NDUFA7 EVL DNAJC11 SULT1C2 SLC4A4 LMTK2 ITGA1 PRPF6 NDUFB11 SYNE2 ATP5IF1 SDHC TKT NCKAP1L CYP4F2 NDUFA13 ASPA FBP1 CAT DPP4 MYO1D FCGRT GLTP ASL GGACT TMEM126A ATP5MF BAZ1B NDUFA6 PPM1K PRMT1 CNOT7 DDX5 ENPEP CAMP OGN ROR1 ACY3 H1-10 HMGB2 RNF20 SLC75A1 LSM4 AGMAT LETM1 SOD3 CLEC3B SUOX DDT STK4 TAX1BP3 BACC1 GTF3C2 MAP3K5 SLC25A3 DUSP3 GTF2I HSPA2 EMILIN1 OSBPL10 PLAT ERAP1 SLC2A9 MICU2 FN3K S100P TINAG GCHFR RIDA SEPTIN11 TXNRD2 PRODH2 ATP1B1 U2AF2 LBR H2AC7 SCRN1 SVIL BAZ2A UGT1A6 ATP6V0A4 MRPL57 MT1X ACSM2A PDIA4 GNPDA1 GLRX3 SDHAF1 UGT2B17 ATP1A1 ANXA2 SYNGR2 MCUR1 ARHGAP1 ITGB2 SELENBP1 CBX1 ANP32B MT-ND5 DDX21 COA6 FXYD2 AKR7A3 RPL32 PDGFA DHX58 SOD1 CTBS HNRNPM APOO BUD31 COLGALT1 FGGY AHCY IQGAP2 TXNDC12 MTTP EPCAM ATP5MK ATP5PF C11orf52 NID1 NAMPT IDH1 CYP17A1 IGF2 VDAC2 AFG3L2 TTC38 PHYH SUGCT PKLR CSK PDK3 MACROD1 NDUFB8 ARL2BP ETFDH SERPINF2 COTL1 COBL MTX1 PDHX TRIOBP PDK2 HNRNPL ABCC2 HDHD5 AKAP12 DCK RPL36A APOC3 DUSP9 PLXNA1 FABP4 IMMT ESYT1 ALPL ACTB DAO AKAP5 HMGCS2 SLC43A2 HNMT COX7A2 SLC6A19 DGLUCY NDUFB1 SRSF2 MYH11 MAOA PA2G4 PTPN6 MPST CDH16 CHD2 SCPEP1 GCDH ACSS2 HADH HSPD1 RNASE1 CD5L MAOB NDUFS4 MECOM BCL2 YWHAQ CRYAB F11 CETN2 STK3 HP1BP3 TUFM MARCKS LIG3 APCS GLS ARHGDIB GM2A MTCH2 RRAS2 CUBN KMO ATP6V1B2 CKAP4 RPS24 ATP6V0A1 HMGB1 TIMM13 APOB PLD3 BDH1 DDC LEPROT ANG ASCC1 LTF MACROH2A1 CAMK1D ATP5PO DDAH1 RPL27 ACTA2 ATP1A2 PCK1 MOCS1 DPP9 ADCY5 GSTZ1 NDUFB9 HSPA12A MARS2 AUH SLC13A2 UGT1A9 MAX ACAT2 ACOX1 LRRC59 DPYD VARS2 SUMO1 BSND MYO5B CMBL COL6A2 PFN1 AGXT ACLY HLA-DRA MT-ND2 ACADM SELENOO SIPA1 SYF2 ANXA11 CAPN1 PCCB ADSS1 SCO1 SUPT16H SNCG S100A9 EPHX2 ATP5MJ ENPP6 BPHL NPEPPS BHMT MVP FUNDC2 LRRN4 GALNT4 AMBP GUCY1A1 PHYHD1 LDHD CFD PCYOX1 SASH3 OGDHL CYB5A SMARCA5 CDH5 DMTN MYH10 NCF4 PLG MT1H ACOX2 BLVRA CDH1 PTER OXCT1 ANXA5 DCTPP1 FMO5 HMGA1 AMPD3 LAP3 ANXA3 MGP OGT FMO4 ANTXR1 NPHS2 PPT1 GSTA2 UBA3 NUCLEOLIN ASCC3 HLA-DMB CASQ2 PHGDH GAR1 RNF213 MDK HABP4 SMTN TPBG RECQL TLK2 ACSF2 PLEKHH2 CYSTM1 XRCC6 PFKL COX5A GPD1 ACOT1 AK4 MTPN TAPBP CHP1 MTRES1 VTN SLC27A3 RPL6 PTGFRN ACY1 MGST1 SLC17A3 ARHGDIA GPX3 PTGR1 WNT16 PIP5K1A DCN YWHAG EHD1 NDUFS6 ABCC6 TOP2B CES2 FAU ACADL CYC1 APMAP NUTF2 EPHX1 DVL2 ATP6V1D SOAT1 SLC44A2 SMARCA1 FHL3 THSD7A COX20 PGM5 SLC37A4 CCNK PHF12 SLC25A5 SLC25A42 ALDH8A1 SMAD5 MTA1 TTR LOC102724594 TMEM160 MBD1 SHMT2 EGFR RRAS UQCRQ TGM2 EHD4 LEMD2 TNFRSF12A SNRPD3 MMUT NDUFS7 CAD FH DLAT RPL28 MAPT RPL4 ITIH4 S100A11 PCCA CHMP4B ETV6 ATP6V1A LRPPRC NES HDAC2 SLC36A2 MRPL17 PLVAP PDE1A FARS2 AGXT2 RGN BANK1 PCYT1A ACOT7 ALDH1B1 FN1 ENTPD5 ASS1 ATP8A1 EHHADH MCU HSPB6 DMAC2L REXO2 GCA LMNA FLII HSD11B2 GTF3C3 IKBIP DYSF PLS3 NAPSA RAB11FIP2 ALDH5A1 EEF2 PSMB7 MYLK NDUFV1 FERMT3 PPIF SIGIRR YWHAH S100A6 TIMM9 SFXN2 COX7A2L SDHA COL6A1 ADHFE1 APOC1 CLYBL SDHB PDXDC1 VWF PARP4 HLA-B ELOVL1 ORMDL1 ACSM2B APOA1 BAIAP2 MMAA PGPEP1 RBBP4 TNS1 HRG PTGR3 EDC4 TMLHE ARG2 MCCC1 SEPTIN9 UQCRB SYNM PLEKHA1 WDR73 ENO2 SON AMACR CALD1 PDZK1IP1 NRGN LCP1 DPEP1 TRIM25 PARP9 MCM6 ECHDC1 NHP2 DNM1 SLC1A5 SRSF1 PDHA1 EVPL ARHGEF5 RBP5 HTATIP2 RCC1 SNU13 CYP4A11 BDH2 SUSD2 MCEE APOE USPL1 ITGAX ATP6V1C1 FAM151A PEBP4 TKFC THY1 AOC3 SH3GL2 UQCR10 RPL26 SLC47A1 PDSS2 MICOS10 HAO2 SLC25A13 ENDOD1 FBLN5 PPIP5K1 PODXL NIBAN1 CFH PITPNM1 ATP5ME NIPSNAP1 NUFIP2 NTHL1 PRPSAP1 ADD1 OLFML3 CASP1 ALDH2 RPLP1 ATP5PB AKR1D1 HSD17B14 RASA4 LCP2 BRD3 POLR1G RASIP1 CAVIN3 TOMM5 DEK HVCN1 TXNIP ADAM9 CALB1 ACADS EIF4A1 NDUFA8 PPRC1 SART3 MTSS1 ABAT CLPTM1 TMEM102 ASPDH PPIH SAE1 IL4I1 MRPS2 PRXL2A AK3 FECH TIMM21 ILF3 DHTKD1 CD180 TET1 NFIA AHNAK2 TMEM43 KYNU ACO2 REV1 ATP6V1F FOXRED1 PSMB10 EIF4ENIF1 FMO1 WDR33 MTHFS YBX3 GRHPR VKORC1 NPC2 TAX1BP1 PDLIM7 NDUFA5 XPNPEP2 PCBP2 AZU1 FABP3 F9 NAA15 PFKP PHYHIPL POLR2E HSPG2 ATP5F1C CRAT H1-3 SRI ACAD10 PON2 SAT2 ADD3 MTARC2 ANPEP ADH1B FDX1 TIMM8B SLC5A9 UQCRC1 RNASE2 EPB41L2 COXFA4 MT1F SERPIND1 JAK1 CYRIB TUBB NDUFA9 RBM15 RPA1 RPL35 UQCRC2 ALDOB PRDX3 SLC22A12 C8A UGT2B7 PRTN3 ARPC1B C6 PURB ATP5PD ITGB8 HIBCH GSDME TUB COL14A1 MT-ND1 NAPRT NCEH1 CDH6 PTBP3 DBT ACO1 ALOX5 SPTLC1 DECR1 RBMX UGT1A7 MNDA GATM LMNB1 STX11 CIAPIN1 PM20D2 ITPR3 COQ6 BMS1 NDUFS5 SLC25A20 SLC25A4 ATP5F1D SERPINA5 TPK1 ECH1 GFM1 MYO9B TOR4A AIPL1 SUCLG1 ACAT1 ATP6V1E1 NDUFB2 FHL1 SYNPO2 FLNA SYNCRIP COX6C L2HGDH AKR1A1 AMN CNN1 LYN IGSF8 SLC27A2 SLCO2A1 LAMA5 ORMDL3 ACADSB PYGB RMND1 PDHB GLYATL1 APOBR BHMT2 RPLP0 IL18 SLC22A8 C5 COL15A1 ALDH9A1 ISOC1 ALDH6A1 SBSPON SLC5A3 GNA11 ESPN MIOX TAP1 MT-ND6 CRYL1 RARS2 NDUFS2 FAH COL1A2 NASP COX6B1 NQO1 PGM2L1 NHERF2 GSTM3 SARDH PTCD1 ATP6V0D1 ADH5 PEPD DDX17 TARDBP ANXA4 HAGH KDM3B AIFM1 HLA-DQB1 LYZ NUCKS1 DKC1 ABHD11 PIGR CHCHD4 DPT HSPA9 NRM KRT18 BBOX1 PC ARSF IYD CCL14 OAT PSMB5 ITGAL HDHD3 SLC47A2 ACOT4 AHSG TNXB STMN2 SERPINC1 ARF5 PPA2 LAIR1 ALDH3B1 LSM6 TMEM176B UBAP2L COL4A1 IVD TAP2 NNMT SLC23A1 GALK2 PPID NAT8 RHOF TMEM120A SERPINF1 QDPR COMTD1
